Paper: PMC6099279
Source: Rummagene, which extracts columns of genes from supplementary tables. Genes are given as human symbols even where the study used another organism, and not in the table's order.

Column: IJC-143-1236-s008.docx-0-Gene
Caption: Supporting Information Table 4  Click here for additional data file
Genes (9): APC ATM BRAF SPOP GNAS ZFHX3 AR AKAP9 BRCA2

Column: IJC-143-1236-s008.docx-1-Gene
Caption: Supporting Information Table 4  Click here for additional data file
Genes (9): TP53 SPOP NRG1 BRCA1 AKAP9 BRCA2 ATM ZFHX3 APC

Column: IJC-143-1236-s008.docx-2-Gene
Caption: Supporting Information Table 4  Click here for additional data file
Genes (5): TP53 MLLT3 AKAP9 KMT2C ATM

Column: IJC-143-1236-s007.docx-2-Gene
Caption: Supporting Information Table 3  Click here for additional data file
Genes (6): ATM APC ZFHX3 AKAP9 AR BRAF

Column: IJC-143-1236-s007.docx-4-Gene
Caption: Supporting Information Table 3  Click here for additional data file
Genes (7): KMT2C BRCA1 NRG1 TP53 ATM APC BRCA2
